Paper: PMC6321663
Gene lists read by software from the paper's tables and supplementary files (Rummagene). Names were converted to human gene symbols, whatever the organism studied; row order is not kept.

Column: 13148_2018_606_MOESM10_ESM.xls-Table_S7-Unnamed_2; 13148_2018_606_MOESM9_ESM.xls-Table_S6-Unnamed_2; 13148_2018_606_MOESM6_ESM.xls-Table_S4-Unnamed_4; 13148_2018_606_MOESM8_ESM.xls-Table_S5-Unnamed_2
Caption: site (DHS), and overlap with enhancers (Additional file 9: Table S6 and Additional file **10**)  Table S7. CpG sites showing significant (FDR p < 0.05) association with cotinine levels in regular smokers in FTC and replication results for top 55 CpG sites in NTR and DILGOM. (XLS 42 kb)
Genes (35): EDIL3 YTHDF3 CYP2C18 SLC44A1 F2RL3 TBPL1 ZRANB1 ADCY7 ALPP OPN3 ARHGAP44 LRRC32 PDGFA AHRR CACNA2D4 ABTB2 SSTR3 ALPG TNRC18 MSX1 THSD4 CLEC20A IER3 LRP5 LSM6 SEMA5B PTGDR2 SMIM3 GNG13 CNTNAP2 LRP1 PIK3R5 MTSS1 GNG12 NOTCH1

Column: 13148_2018_606_MOESM3_ESM.xls-Table_S2-Unnamed_1
Caption: SNPs (in 9 genes) significantly associated (FDR < 0.05) with cotinine levels (Additional file **3**)  Table S2. SNPs in the 40 top genes significantly associated (FDR p < 0.05) with cotinine levels. (XLS 14 kb)
Genes (7): THSD4 ABTB2 MS4A10 CNTNAP2 PDCD6 ARHGAP44 CYP2C18

Column: 13148_2018_606_MOESM9_ESM.xls-Table_S6-Unnamed_9
Caption: Mediation analysis of 1**9**  Table S6. Transcription factor binding site information for 55 highlighted CpG sites based on ENCODE data. (XLS 96 kb)
Genes (74): ELK1 BCL3 SIN3A NANOG IKZF1 SMARCC1 MYC SP1 CHD2 SRF RFX5 FOSL2 GTF2F1 EP300 SMARCC2 TCF7L2 ATF3 TEAD4 BHLHE40 GATA1 IRF4 STAT1 MYBL2 ELF1 NFYA E2F6 TBP ATF2 TBL1XR1 SAP30 RXRA POU2F2 BATF JUN BCL11A STAT3 EBF1 TCF3 NFYB CHD1 CEBPB ETS1 TFAP2A CCNT2 STAT5A PHF8 RBBP5 SPI1 EZH2 FOXM1 NFATC1 MEF2C NFIC TF MAZ MEF2A TAF1 KDM5B HMGN3 RUNX3 ZBTB33 HDAC1 TCF12 CTCF PML REST USF2 ZKSCAN1 MTA3 YY1 SMC3 UBTF GATA3 FOXA1

Column: 13148_2018_606_MOESM5_ESM.xls-Table_S3-Unnamed_2; 13148_2018_606_MOESM5_ESM.xls-Table_S3-Unnamed_4
Caption: sites. We performed meQTL analysis for 46,780 polymorphic SNPs within the 40 genes (with **5**)  Table S3. Cis acting methylation quantitative trait loci in the 40 genes highlighted in the EWAS. (XLS 31 kb)
Genes (13): GNG13 CYP2C18 AHRR MSX1 OPN3 THSD4 MTSS1 PTGDR2 PDGFA GNG12 ABTB2 CNTNAP2 SEMA5B

Column: 13148_2018_606_MOESM11_ESM.xls-Table_S8-Unnamed_2
Caption: observed in mediation analysis, we followed the same procedure as in FTC. For the **11**  Table S8. Results for CIT performed on DILGOM sample replicated CpG sites and SNPs associated with their methylation levels as well as cotinine levels. (XLS 10 kb)
Genes (6): F2RL3 MTSS1 ALPG AHRR NOTCH1 SLC44A1

Column: 13148_2018_606_MOESM6_ESM.xls-Table_S4-Unnamed_2
Caption: genotypes on methylation levels of the highlighted CpG sites. We performed meQTL analysis for 4**6**  Table S4. Trans acting methylation quantitative trait loci in the 40 genes highlighted in the EWAS. (XLS 687 kb)
Genes (27): CNTNAP2 LRP1 PIK3R5 NOTCH1 YTHDF3 SMIM3 EDIL3 PTGDR2 SEMA5B PDGFA ABTB2 ARHGAP44 TNRC18 LRRC32 ALPG TBPL1 CYP2C18 SLC44A1 MTSS1 GNG12 AHRR GNG13 SSTR3 THSD4 MSX1 CACNA2D4 OPN3

Column: 13148_2018_606_MOESM13_ESM.xls-Table_S10-Table_S10_Gene_boundaries_based_on_Ensembl_transcripts_for_the_40_genes_highlighted_in_the_EWAS
Caption: 40 genes (with 50 kb flanking regions; gene boundaries are available in Additional file **13**)  Table S10. Gene boundaries, based on Ensembl transcripts for the 40 genes highlighted in the EWAS. (XLS 10 kb)
Genes (34): LSM6 LRRC32 PTGDR2 ADCY7 ZRANB1 SLC44A1 ALPG ARHGAP44 MSX1 ALPP NOTCH1 SEMA5B CACNA2D4 OPN3 THSD4 PDGFA PIK3R5 EDIL3 SMIM3 IER3 LRP1 YTHDF3 CYP2C18 MTSS1 AHRR SSTR3 GNG12 TBPL1 TNRC18 CNTNAP2 ABTB2 LRP5 GNG13 F2RL3
